Paper: PMC11475086
Source: Rummagene, which extracts columns of genes from supplementary tables. Genes are given as human symbols even where the study used another organism, and not in the table's order.

Column: jci-134-181604-s007.pdf-2-Antibody
Genes (25): B3GAT1, CCR10, CCR4, CCR6, CCR7, CD14, CD19, CD24, CD27, CD38, CD4, CD8A, CEACAM8, CLEC9A, CR2, CXCR3, CXCR5, IL3RA, IL7R, KLRB1, KLRC1, KLRC2, NCAM1, PECAM1, PTPRC
